Paper: PMC7493404
Gene lists read by software from the paper's tables and supplementary files (Rummagene). Names were converted to human gene symbols, whatever the organism studied; row order is not kept.

Column: 12885_2020_7340_MOESM2_ESM.docx-0-Gene
Caption: sample. Of the 47 subjects with available tissue biopsies, somatic mutations were detected in 4**2**  Additional file 2: Supplementary Table 2. Somatic variants detected in all plasma samples
Genes (157): ABCC5, ABCG2, ACTN2, ADAMTS16, ALK, APC, ARFGEF1, ASTN1, ASTN2, AVPR1A, BCHE, BRAF, BRCA1, BRCA2, C6, C6orf118, CACNA1E, CDH12, CDH18, CDH8, CDH9, CDKN2A, CHRM2, CNTN5, CNTNAP2, CPXCR1, CRACD, CSMD1, CSMD3, CTNNB1, CTNND2, CYBB, DCAF12L1, DCAF12L2, DCAF4L2, DCLK1, DCSTAMP, DDI1, DMD, DOCK3, DSC3, EGFR, EPHA5, EPHA6, ERBB2, EYS, FAM135B, FAT1, FBN2, FBXL7, FBXW7, FCRL5, FOXG1, FRYL, GALNT17, GARIN3, GBP7, GJA8, GPR139, GRIA2, GRIK3, GRIN2B, GRIN3B, GRM1, GRM5, GRM8, HCN1, HCRTR2, HEBP1, HECW1, HS3ST4, HS3ST5, HTR1A, HTR1E, HTR2C, IFI16, IL7R, INSL3, KCNA5, KCNB2, KCNC2, KCNJ3, KEAP1, KIT, KPRP, KRAS, LRFN5, LRP1B, LRRC7, LRRTM1, LRRTM4, MAP2, MET, MKRN3, MMP16, MYH7, NAV3, NEUROD4, NFE2L2, NLGN4X, NLRP3, NMUR1, NPAP1, NR0B1, NRAS, NRXN1, NXPH4, NYAP2, OPRD1, P2RY10, PCDH15, PDGFRA, PDYN, PDZRN3, PGK2, PIK3CA, PIK3CG, PKHD1L1, PLPPR4, POM121L12, PREX1, RALYL, RET, RFX5, ROBO2, ROS1, SEMA5B, SLC18A3, SLC39A12, SLC8A1, SLITRK1, SLITRK4, SLITRK5, SMAD4, SOX9, SPTA1, STK11, TBXT, THSD7A, TIAM1, TMEM200A, TNFRSF21, TNN, TNR, TP53, TRHDE, TRIM58, TRPS1, USH2A, USP29, WIPF1, WSCD2, ZFPM2, ZIC1, ZIC4, ZNF521, ZSCAN1

Column: 12885_2020_Article_7340.nxml--Gene
Caption: sample. Of the 47 subjects with available tissue biopsies, somatic mutations were detected in 4**2**  Gene Mutation Frequencies in Pre-treatment Tissue BiopsiesTP53KRASKEAP1BRAFSTK11ERBB2EGFR
Genes (7): BRAF, EGFR, ERBB2, KEAP1, KRAS, STK11, TP53

Column: 12885_2020_7340_MOESM3_ESM.docx-0-Gene
Caption: 47 subjects with available tissue biopsies, somatic mutations were detected in 42 (89.4%), with TP5**3**  Additional file 3: Supplementary Table 3. Somatic variants detected in baseline plasma samples
Genes (119): ADAMTS16, ALK, APC, ASTN1, ASTN2, AVPR1A, BCHE, BRAF, BRCA1, BRCA2, C6, C6orf118, CACNA1E, CDH12, CDH18, CDH8, CDH9, CDKN2A, CHRM2, CNTN5, CNTNAP2, CPXCR1, CRACD, CSMD1, CSMD3, CTNNB1, DCAF12L1, DCAF12L2, DCAF4L2, DCLK1, DCSTAMP, DDI1, DOCK3, DSC3, EGFR, EPHA5, EPHA6, ERBB2, EYS, FAM135B, FAT1, FBXL7, FCRL5, FOXG1, GALNT17, GARIN3, GJA8, GPR139, GRIK3, GRIN3B, GRM1, GRM5, GRM8, HCN1, HCRTR2, HS3ST4, HS3ST5, HTR1A, HTR1E, HTR2C, IFI16, KCNA5, KCNB2, KCNJ3, KEAP1, KIT, KPRP, KRAS, LRFN5, LRP1B, LRRC7, LRRTM1, LRRTM4, MET, MKRN3, MMP16, NAV3, NEUROD4, NLRP3, NMUR1, NPAP1, NR0B1, NRAS, NRXN1, P2RY10, PCDH15, PDGFRA, PDYN, PDZRN3, PGK2, PIK3CG, PKHD1L1, PLPPR4, POM121L12, RET, RFX5, ROS1, SEMA5B, SLC18A3, SLC8A1, SLITRK1, SLITRK4, SLITRK5, SOX9, SPTA1, STK11, THSD7A, TIAM1, TMEM200A, TNN, TNR, TP53, TRIM58, TRPS1, USP29, ZFPM2, ZIC1, ZIC4, ZNF521
